Paper: PMC12184664
Source: Rummagene, which extracts columns of genes from supplementary tables. Genes are given as human symbols even where the study used another organism, and not in the table's order.

Column: pnas.2506321122.sapp.pdf-3-gene-targeting_shRNA_constructs
Genes (6): NFIA, NFIB, NFIC, NFIX, SMAD2, SMAD3
